Paper: PMC11445548
Gene lists read by software from the paper's tables and supplementary files (Rummagene). Names were converted to human gene symbols, whatever the organism studied; row order is not kept.

Column: 41598_2024_Article_73718.nxml-Table_1-Gene
Genes (20): FBXO2, THAP4, TJAP1, FLYWCH1, KRT4, DDX11, LAMB1, RPP25, KDM4B, GATA2, CYBA, LAMC3, ACSF3, CDC34, KMT5A, CD5, ABL1, ARSD, KATNIP, NBPF10

Column: 41598_2024_Article_73718.nxml-Table_2-Gene
Genes (22): ADAM21, CD5, ACSF3, CACNB4, CYBA, THAP4, RPP25, ABL1, KRT4, FBXO2, LAMC3, ARSD, LAMB1, KATNIP, ZNF492, FLYWCH1, RHPN2, CDC34, KDM4B, GATA2, HDLBP, GGT5

Column: 41598_2024_Article_73718.nxml-Table_3-Gene
Genes (11): CREBBP, AXIN1, NOTCH3, PPP2R1A, RBFOX1, STK11, KEAP1, SMARCA4, TSC2, NPRL3, CRB3
